Paper: PMC12277876
Source: Rummagene, which extracts columns of genes from supplementary tables. Genes are given as human symbols even where the study used another organism, and not in the table's order.

Column: mmc2.xlsx-canonical_BBB-Gene
Genes (10): ABCB1, ABCC4, ABCG4, CDH5, CLDN5, OCLN, PECAM1, SLC2A1, ST6GALNAC3, TJP1

Column: mmc2.xlsx-caveolar_transport-Gene
Genes (10): CAV1, CAV3, CAVIN1, CAVIN2, CAVIN3, CAVIN4, EHD2, PACSIN2, PACSIN3, ROR1

Column: mmc2.xlsx-senescence_CSGene-Gene
Genes (20): AKT1, CCND1, CCNE1, CCNE2, CDKN2B, CDKN2C, E2F1, E2F3, HDAC1, JUN, MAPK1, MAPK3, PCNA, PRKDC, RBL1, SIRT6, SMAD1, SMAD3, TGFB2, TP63

Column: mmc2.xlsx-vessel_maturation-Gene
Genes (11): ACVRL1, ANKRD17, CD36, CDH5, DDIT3, LYL1, MMP2, RECK, S1PR1, THBS1, TIE1

Column: mmc2.xlsx-SenMayo-Gene
Genes (125): ACVR1B, ANG, ANGPT1, ANGPTL4, AREG, AXL, BEX3, BMP2, BMP6, C3, CCL1, CCL13, CCL16, CCL2, CCL20, CCL24, CCL26, CCL3, CCL3L1, CCL4, CCL5, CCL7, CCL8, CD55, CD9, CSF1, CSF2, CSF2RB, CST4, CTNNB1, CTSB, CXCL1, CXCL10, CXCL12, CXCL16, CXCL2, CXCL3, CXCL8, CXCR2, DKK1, EDN1, EGF, EGFR, EREG, ESM1, ETS2, FAS, FGF1, FGF2, FGF7, GDF15, GEM, GMFG, HGF, HMGB1, ICAM1, ICAM3, IGF1, IGFBP1, IGFBP2, IGFBP3, IGFBP4, IGFBP5, IGFBP6, IGFBP7, IL10, IL13, IL15, IL18, IL1A, IL1B, IL2, IL32, IL6, IL6ST, IL7, INHA, IQGAP2, ITGA2, ITPKA, JUN, KITLG, LCP1, MIF, MMP1, MMP10, MMP12, MMP13, MMP14, MMP2, MMP3, MMP9, NAP1L4, NRG1, PAPPA, PECAM1, PGF, PIGF, PLAT, PLAU, PLAUR, PTBP1, PTGER2, PTGES, RPS6KA5, SCAMP4, SELPLG, SEMA3F, SERPINB4, SERPINE1, SERPINE2, SPP1, SPX, TIMP2, TNF, TNFRSF10C, TNFRSF11B, TNFRSF1A, TNFRSF1B, TUBGCP2, VEGFA, VEGFC, VGF, WNT16, WNT2

Column: mmc2.xlsx-Wnt-beta_catenin-Gene
Genes (41): ADAM17, AXIN1, AXIN2, CCND2, CSNK1E, CTNNB1, CUL1, DKK1, DKK4, DLL1, DVL2, FRAT1, FZD1, FZD8, GNAI1, HDAC11, HDAC2, HDAC5, HEY1, HEY2, HSCB, KAT2A, LEF1, MAML1, MYC, NCOR2, NCSTN, NKD1, NOTCH1, NOTCH4, NUMB, PPARD, PSEN2, PTCH1, RBPJ, SKP2, TCF7, TP53, WNT1, WNT5B, WNT6

Column: mmc2.xlsx-E2F_targets-Gene
Genes (20): CDC6, DHFR, E2F1, E2F2, E2F3, E2F4, E2F6, E2F7, E2F8, MCM5, ORC1, POLA1, POLB, POLD1, POLE, POLG, POLG2, POLR2A, TK1, TK2

Column: mmc2.xlsx-hypoxia-Gene
Genes (16): ANGPT1, EPO, FLT1, HIF1A, NOS1, NOS1AP, NOS2, NOS3, PDE6C, PDGFA, PDGFB, PDGFC, PDGFD, PDGFRB, VEGFA, VEGFB

Column: mmc2.xlsx-KRAS_signaling-Gene
Genes (10): ARAF, BRAF, HRAS, KRAS, MAP2K1, MAP2K2, MAPK1, MAPK3, NRAS, RAF1
